Paper: PMC8594739
Source: Rummagene, which extracts columns of genes from supplementary tables. Genes are given as human symbols even where the study used another organism, and not in the table's order.

Column: fcimb-11-724401.nxml--Genes
Caption: method of quantitative PCR (qPCR) assays. The qPCR was carried out with primers ( **Table 1**)  Primers for qPCR analysisRPL4HPHSP70S100A12Mx1Mx2GPX2ARG1Nrf2IL-8
Genes (6): ARG1, S100A12, GPX2, HSPA1A, HP, RPL4
